Paper: PMC10814078
Gene lists read by software from the paper's tables and supplementary files (Rummagene). Names were converted to human gene symbols, whatever the organism studied; row order is not kept.

Column: cimb-46-00020.nxml-Table_1-TAS2R_Type; cimb-46-00020.nxml-Table_2-TAS2R_Type
Genes (25): TAS2R50, TAS2R39, TAS2R7, TAS2R9, TAS2R4, TAS2R13, TAS2R31, TAS2R19, TAS2R30, TAS2R46, TAS2R1, TAS2R3, TAS2R60, TAS2R41, TAS2R10, TAS2R5, TAS2R8, TAS2R42, TAS2R20, TAS2R16, TAS2R45, TAS2R43, TAS2R38, TAS2R40, TAS2R14
